Paper: PMC6412162
Gene lists read by software from the paper's tables and supplementary files (Rummagene). Names were converted to human gene symbols, whatever the organism studied; row order is not kept.

Column: main.nxml--DDR_Mutations
Caption: NGS was available for 26 of 30 patients (87%; **Table 5**)  MSI, TMB and DDRARID1ACHEK2, MLH1CHEK2PTENATMPALB2
Genes (5): ARID1A ATM CHEK2 PALB2 PTEN
